Gene lists read by software from the paper's tables and supplementary files (Rummagene). Names were converted to human gene symbols, whatever the organism studied; row order is not kept.

Genes (10): ANPEP, C5AR1, CD14, CSF1R, CXCR1, FCGR1A, FUT4, ITGB2, SIGLEC5, TLR4
Column: EJI-55-e70022-s001.pdf-2-Antigen

Genes (11): CD177, CD302, CEACAM8, FPR1, MME, NCAM1, PECAM1, PTPRC, SELL, TIGIT, TLR6
Column: EJI-55-e70022-s001.pdf-2-Antigen_1

Paper: PMC12322514
